Source: Rummagene, which extracts columns of genes from supplementary tables. Genes are given as human symbols even where the study used another organism, and not in the table's order.

Genes (29): DIRAS3, DIS3L2, DLK1, FABP3, GATM, GNAS, IGF2, IGF2R, JPH3, KBTBD6, KCNQ1, LTA, MC5R, MEST, NAP1L5, NNAT, NOB1, PEG10, PEG3, PGM2L1, PHLDA2, PLAGL1, RTL1, SGCE, SGIP1, TACC2, THRB, WT1, ZNF709
Column: 13059_2026_4174_MOESM3_ESM.docx-2-Gene_symbol

Genes (151): A2M, ABLIM1, ACTN3, AK2, AK4, ALDH5A1, ANXA6, AP5Z1, ARHGAP18, ASB13, ATP5PB, BCKDK, BSCL2, CALN1, CAPN1, CAST, CCDC12, CCDC80, CCT5, CD8A, CD8B, CD93, CDH1, CDIPT, CLCA1, CLCA4, CLU, COPZ2, COTL1, CPSF6, CRYBG1, CRYL1, CTSB, CYCS, DDX21, DMP1, DNAJC3, DSPP, ECHDC3, EXTL3, FAH, FAM107B, FAM111A, FCN2, FDFT1, FGFR2, FH, FHL2, FKBP15, FN1, GH1, GM2A, GNS, GPD1L, GSN, GTPBP1, H1-3, HARS1, HNRNPF, IAH1, IFIT2, IFNGR1, IGFBP5, IGHMBP2, INTS9, ITIH1, ITIH3, KCNJ11, LAP3, LARS1, LGALS2, LGMN, LRP11, LYPLA2, LYZ, MANBA, MCM3, MCOLN2, MRE11, MRPL18, MTUS1, NAT10, NDRG4, NOB1, NPC2, NUB1, NUP214, NUP50, OAS1, OAS2, OAT, ODC1, P3H1, P4HA2, PADI2, PANK3, PARP2, PDCD6IP, PDCL3, PGBD1, PGBD5, PITRM1, PMM2, PPT1, PRDM2, PREPL, PSAP, PTGIS, RAC1, RGCC, RNF114, RPL12, RPL3, RPS25, RPS3, RPS7, S100A13, S100A14, S100A6, SARS1, SBDS, SCARA3, SCPEP1, SELENON, SEPTIN11, SFTPB, SLC16A3, SLC46A1, SPARC, SUCLG2, SUN2, TFAM, THUMPD1, TKT, TMBIM6, TMEM181, TMEM41A, TPST1, TRAPPC12, TSEN15, TVP23B, UROS, VPS36, WARS2, WDR38, WDR55, XRCC5, ZNF622, ZNF672, ZNF79, ZSCAN26
Column: 13059_2026_4174_MOESM4_ESM.xlsx-TableS9-Unnamed_2

Genes (34): ABLIM1, ALDH5A1, ASB13, BSCL2, CCDC12, CLCA1, CLCA4, CPSF6, DMP1, DSPP, ECHDC3, FAM111A, FCN2, GH1, GTPBP1, IFIT2, KCNJ11, LGALS2, LYZ, MYL12A, OAS1, P4HA2, PADI2, RAC1, RPS25, RPS7, S100A14, SLC16A3, SLC46A1, SUCLG2, SUN2, TMBIM6, TRAPPC12, ZNF672
Column: 13059_2026_4174_MOESM4_ESM.xlsx-TableS10-Unnamed_2

Paper: PMC13632339
